Paper: PMC12098409
Gene lists read by software from the paper's tables and supplementary files (Rummagene). Names were converted to human gene symbols, whatever the organism studied; row order is not kept.

Column: 482_2024_Article_811.nxml-Tab_1-Gen
Genes (9): SCN10A TRPV3 SCN9A SPTLC1 TRPM3 TRPA1 SCN11A FBLN5 NGF
